Paper: PMC6240190
Gene lists read by software from the paper's tables and supplementary files (Rummagene). Names were converted to human gene symbols, whatever the organism studied; row order is not kept.

Column: 12917_2018_Article_1673.nxml--Dog_ID
Caption: dogs of different races, sex and ages. The study was then carried out in **2**  Ages of dogs and time elapsed since last vaccination in group C at the time of sample collectionC1C2C3C4C5C6C7
Genes (6): C2, C3, C4A, C5, C6, C7
